Paper: PMC8719443
Source: Rummagene, which extracts columns of genes from supplementary tables. Genes are given as human symbols even where the study used another organism, and not in the table's order.

Column: Table_1.docx-0-Gene_name
Caption: rs6656401, and rs597668. The risk alleles and minor allele frequencies (MAFs) are listed in **Supplementary Table 1**  Click here for additional data file
Genes (13): ABCA7, BIN1, CD2AP, CD33, CLU, CR1, EXOC3L2, FGF1, FTMT, MS4A6A, PICALM, SPTLC1, TP73

Column: fnagi-13-721217.nxml--SNP
Genes (5): BIN1, CLU, CR1, FGF1, MS4A6A
